Paper: PMC12351944
Source: Rummagene, which extracts columns of genes from supplementary tables. Genes are given as human symbols even where the study used another organism, and not in the table's order.

Column: 12885_2025_14749_MOESM2_ESM.xlsx-DEG-Table_S2_Liquid-liquid_phase_separation-related_genes_differentially_expressed_in_ccRCC_Screening_Conditions_logFC_1_and_fdr_0_05
Genes (674): STAG3, INF2, AXIN2, IGLL5, HAPLN1, ZNF503, GRIA4, KIF18A, HHIPL2, SPOUT1, PDCD6, ITK, FGF10, SYT5, AKR1C1, CST1, RAP1GAP2, S100A1, RASAL1, ADD2, TOM1L2, GRM5, KIAA1549L, ADGRL1, RGS14, DBT, CDC25C, CCDC88A, LCK, GLIPR2, EGF, SERPINH1, FOXH1, COL1A1, CCDC185, AKR1D1, KRT7, MATR3, MYH14, P4HB, FMNL1, PLPPR4, PRKCG, GAL, CDH13, DSP, MPP2, MTOR, TAGLN3, BCAS1, SACS, NOVA2, KIF5A, DDX11, AEN, ATP12A, RIN1, GK, TRPC7, PFN3, CA1, YPEL4, IFNG, HOMER1, PDGFRA, SHMT1, VSNL1, NEK2, TNXB, BIRC5, IGF2BP3, RGCC, ALDH1A2, COL9A2, AIFM3, CHIA, GTF2H4, PRKAR2B, SYN3, CDKN3, H3-4, LRRK1, TUBA1A, MLKL, STX1B, SPHK1, CRYAB, ABLIM3, PDLIM7, TUBA3E, CYBA, ANK2, PAM16, FHL1, CYRIA, CAMP, DNM1, H2BC12, CDK3, SUMO4, TRIB3, MAPK8IP3, CAND2, STX4, MYB, HCK, ASPM, DPPA2, HSPA6, EXOSC5, TMEM245, CHL1, H1-5, PKD2L1, RFTN1, SGO1, SYN2, F8, NME2, PIK3R2, PEBP1, CDH2, DLGAP1, RASSF5, ALDH1L1, SCIN, RPS14, FABP5, DES, RARA, ASF1B, AZGP1, RAD51, CPVL, MAPK11, CPNE5, KRT6A, PLK1, PFN2, C1QA, MAP4K4, FAM193B, LAT, PKHD1, LYNX1, ALDOC, ACSL4, C2CD4C, ENO2, HIGD1A, HADH, DDX41, ALB, DOCK10, UNC13A, EPO, PTTG1, TERT, KPNA7, CORO2B, ATAD3B, TUBB3, SNRNP70, NEU4, NDC80, CP, ALDH5A1, PCDH1, TPTE2, GPRC5B, KLC1, PSMB10, SUCLG2, SCRN1, LMTK3, CCDC85B, GABBR1, DPYSL3, RPL35, ANK1, INO80B, PCSK6, LY6H, SLC6A4, PHGDH, MAP6D1, HSPB8, GRIN2D, RAB4B, FTCD, HIF1A, SORT1, PKP1, MKI67, FAM110A, NUSAP1, RAB15, DLGAP3, PLAAT4, EFHD2, CRYAA, AUH, ZP2, APOD, CDC20, CACNB4, RTN4RL2, L1CAM, CELF2, ATP1A1, SYP, TWIST1, GIMAP5, VCAN, MACROD1, CNP, TBC1D24, SYN1, GRM2, RUNX1, NOP16, FGG, CEP55, ARPC1B, CLIC3, PDHB, H2AC25, CPNE6, SHISA7, ZCCHC12, EPB42, FAM107A, DONSON, PC, MPP7, RUNX3, NPM2, RPS19, GSDMA, SVIP, SCD, HECW1, PRKCA, ARG1, NRXN1, NCAM2, LRRC7, GNG3, RNASET2, TP73, SHMT2, STUM, RAB33A, FLI1, LUC7L, SLC25A5, TRAF2, MAP6, PABPC1L, GDAP1L1, IGF2BP2, TF, GRIN2C, ELAVL3, PYCR1, DARS1, HAP1, MAGI2, SFXN5, PLAUR, ATP2A1, TYRO3, EPX, PHACTR1, SH3GL3, TRIM2, NTNG2, QPRT, SH3BP1, MARCKS, RNF151, LCP1, NCKAP1L, MSI2, ANXA4, H2AC1, ATP6V1H, OAT, TUBA3D, PEPD, TUBB2A, MYO6, SLC16A1, EHD2, TRIM22, NINJ2, TUBA1B, RPH3A, ATP4A, UQCRC1, RPL18A, CENPF, CCR4, PDXK, AK3, IFI44, RPL37, TOP3B, H2AC19, CDCA7L, GAP43, ACOT11, USP2, ARHGEF10, GNAI1, NDUFS1, RFC2, UHRF1, IGSF21, CLIC5, ATP2B2, ACAA1, AGAP2, NME3, SCCPDH, GRB7, ATP5F1A, TUBB2B, NTRK1, PRMT8, GOLGA7B, HAVCR2, LZTS3, GEMIN7, CHEK2, ENOX1, SPTB, NNT, GBP1, SLC27A4, PABPC4L, ELAVL4, PSMA8, OMG, OAS2, FBXO2, AIF1, MAD1L1, ACLY, DLG2, SPTBN2, CCNA2, HAPLN2, GRK5, DOCK2, CRIPTO, PPFIA4, PYHIN1, ACAP1, GBP2, RPL10, CCNE2, GABRA4, CCNF, ENPP6, UCHL1, ATP5F1B, ALDH1B1, LDHA, ATP1A3, DDX47, GABBR2, FABP7, H1-0, WNK1, ATP1B1, FSCN1, U2AF1, S100A9, RPL13, MAPK4, MMP14, SYCP3, ILK, KCTD8, ZC3H11A, CBR3, RSRP1, LSAMP, CDCA8, YBX3, LBHD1, SYT7, SAMHD1, BBC3, NINL, PDHA1, ARRB2, TLN2, FTH1, ANKHD1, MYH10, LILRB1, P2RX2, HSPA2, MFHAS1, DDIT4, CAMK2A, DNAJC6, PRKD1, DDX39A, PDE7A, S1PR5, SH3GL1, EIF4A1, DPYSL4, RPS17, SLC12A5, CCDC127, CAMKK1, ANK3, ALDOB, KCNQ2, KHDRBS2, PRDX4, EDARADD, NKAPL, FGFR2, CACNA2D2, KIF15, ATP6V1G2, RAPGEF4, NOP2, NDUFV2, CDH4, RBFOX1, HIBCH, DCLK1, CDKN2A, CSF1R, SLC5A1, CACNB1, H2AC17, MTHFD2, LIM2, OGDHL, FOLR2, ANLN, RPS8, ADK, HECW2, C1QC, ANG, BBS1, NUF2, LINGO1, EVL, GAPDH, JUP, KIF14, PFDN5, FAM171A1, APOBEC3G, PDLIM1, SORD, TVP23A, PLP1, RIMBP3, FBXO41, TUBB6, SLC25A4, TROAP, PDE1A, CYFIP2, PHYHIP, IHO1, GFAP, RIMBP2, KIF2C, RPGRIP1, BRCA2, CNTNAP1, PDIA2, FANCI, HMMR, SYT1, BCAN, BLM, DISC1, PFKP, DNAAF6, AKR1C2, DOCK3, TNC, PADI4, VIM, ATP6V1G3, ALDH4A1, SFRP2, RPL36, PTPRD, HSPB2, CAPN5, FAM9B, CLEC2D, MAPRE2, NDRG1, XIRP1, DAZL, DTL, CENPA, CPEB3, TSKS, RPLP0, PRC1, CCDC116, RBIS, CDK18, CLK2, LDHB, PCLAF, SARNP, HPCA, SUCLG1, SLC1A3, ATP6V1A, PIK3R6, CORO1A, MCM5, NTNG1, ERC2, RPS15A, TPI1, SH3GL2, CDK5RAP3, AKR1C4, ENTPD1, KIR2DL3, GPRIN1, KIFC1, WASF3, ACSL6, ARL6IP4, CERKL, NDNF, PADI2, CGAS, WDR62, ALDH1A3, AP3S1, PLA2R1, DPP6, RBM47, GPHN, RPL28, INO80E, HUNK, ALDH6A1, DIRAS2, CNTN1, CDH10, S100A8, TTLL3, SLC4A1, SCD5, FMN2, AMER2, C3, PTCRA, LYZ, IPO4, NFASC, PARD6A, GOT2, MAP9, RIOX2, NTM, CSNK1E, DCX, CA4, CEP43, YEATS2, PCCA, UQCRFS1, DDX39B, ARHGAP26, NEBL, POU4F1, RALYL, NEK6, LMNB1, SPHK2, LGALS3, TACC3, TRAF3IP2, OAS1, KAZN, NCAN, APOBEC3F, SEPTIN4, TOP2A, PPP1R18, LIG1, SLC2A1, NPHS1, PNP, MYO1F, NRXN3, H2BC13, RAB3C, NUAK2, PRR7, CRYM, MEX3B, P2RY12, EIF4EBP1, EAF2, AURKB, SIRPA, PPARA, IDH2, ATP2B3, FMNL3, LRRK2, DNAJC11, AQP4, DNM3, H3C12, KIF13B, NDRG2, DRD3, TRPM3, CORO1C, PYCARD, GSTO2, DLGAP2, SFXN3, PTPN13, DGKB, DNAJB13, CENPU, PRKCQ, TAP1, LMO7, SYNPO, ANXA1, OGN, PML, GSTM3, PLXNA3, SRGAP3, RAB11FIP4, RAP1GAP, FANCA, EHD3, HACD3, TTK, MXD3, CA2, SNAP25, PLK2, RPS2, PALM, PREX1, CFD, MOB1B, SIM2, TUBA8, PLCB4, ZBP1, PABPN1, RACK1, NUMBL, AMPH

Column: 12885_2025_14749_MOESM2_ESM.xlsx-SMR_Result-Table_S3_Analysis_of_ccRCC_signature_using_SMR_based_on_eQTL_data
Genes (507): APOBEC3D, SCAF8, TSSK6, ECM1, H2BC12, COPA, VAT1, POLR1F, FMNL3, TNFRSF11A, SNX2, COQ7, SOCS1, MT1E, WSB2, ZNF827, EVA1C, YPEL3, POMT2, ACBD4, RARS2, SAMD4A, ST13, SPDYE5, ZBTB47, ZNF7, STEAP1B, THOC6, TFAM, TNFAIP2, SLC39A13, STON2, EFNA5, GPRIN1, COX5A, TRAK1, DNAJC18, C15orf62, CD22, MGLL, LRRC58, ODAD3, MAN2B1, CYP2D6, CARD19, NDUFA13, CD300LB, CATSPERB, PTP4A1, DCUN1D3, PPFIBP2, C1QTNF6, PKD1, ADGRD1, MAP3K6, VKORC1L1, ARAP3, SNAPC3, RTCB, SUSD2, CAPN15, CCDC157, TWSG1, TNFAIP1, RPS9, PIGM, AP3D1, ZNF276, HACD2, THOC5, ADM, ITGA7, C2CD3, GPR146, POLR3H, SDC4, ZNF138, PAAF1, C1orf56, GIN1, TYROBP, PSTPIP2, RMI2, STX10, ZNF829, GET1, HSD17B12, PNRC2, SLC25A28, STING1, H2BC11, CXXC1, CCNE1, EREG, ZNF71, CDKN1A, SHD, CHRNB2, PLEKHH3, TRARG1, PDE5A, GPR25, EMP1, CPNE5, KBTBD3, CYB5R3, HSD17B3, TMEM63B, PALD1, SUGP1, DYNC1I1, ZNHIT1, DCAF16, TRIM52, CASTOR1, BTLA, TBL3, FANCD2, LSP1, PPP1R3G, CREBRF, SLC16A5, ZNF835, THAP2, FAM120AOS, RPP14, PTGER2, AFMID, GNG5, B3GALNT2, PLEKHN1, IL18RAP, PSMG1, COQ8B, CD46, PGLYRP2, ZFP91, CASP8AP2, JUNB, TMEM200A, STX17, CRYZ, TTYH2, ARL8A, SIRT5, USP7, ZNF133, RASGRP3, TMEM98, TPST1, AKTIP, GNG7, ERP27, NARS1, OTUB1, CASP1, NUP160, SYN3, ISM1, BACH1, PRDX2, TRAM2, COL15A1, DNAJC16, EXOC1, TUSC1, FNBP1L, LRRC37A2, STOX1, RBM20, EXOC8, ZNF700, SERF1B, APBB3, DTL, SLC35E2B, ZNF574, TMEM106A, SLC35F6, PPP1R3B, NSA2, DRC4, RALB, DDX47, RBL2, PIH1D1, AKT1, SMC2, DAPK3, TYW3, ECI1, ZNF490, ST8SIA6, VPS41, MAP3K7CL, F2RL1, PRIM1, MTX3, PREP, POLR2C, LCA5L, ZNF292, HIKESHI, PPP2R3A, SSBP4, STAT1, MYO5C, YJEFN3, KARS1, INO80E, PTK7, HLA-DOA, LYSMD4, AQP11, BRICD5, FCAR, PRMT6, EGLN3, TBXAS1, ASF1B, EPSTI1, BLOC1S1, ZNF667, GUCY2D, SCARF2, NHERF2, INAVA, RNF43, TYW1, NCBP3, LYZ, ZNF44, MLLT3, EFHD2, TRAPPC1, RPAP1, BFAR, MLST8, ERV3-1, METTL15, ZNF470, STOML2, PLXNA2, CAPZA1, UBE2D1, TTC19, DCP1B, PAPSS1, MAP1LC3B2, AGBL2, BANK1, SEC13, SNX6, RNF150, MRPL54, CLEC1B, PABPC4, GAREM2, TCL1A, WDR1, TRIM74, NIT2, RABEPK, RNF38, MUC4, MGP, FOXO1, PTPRJ, SPAST, BAG5, CLEC16A, BRD10, RUNDC1, ANKRD10, SERF1A, RNASEH2B, PLAC9, FLYWCH2, NOS3, RPS12, CUL9, UEVLD, SDK1, CRYGS, HSPA4, GCLC, CLDN5, TRIM73, PARP6, CCDC134, BRK1, PLK3, SIL1, SMYD5, MRPL23, B4GALT4, PJVK, NFKBIA, RNF112, PEX16, RGS7, TMEM154, ESYT2, TRPV6, PRRG4, L3MBTL2, C14orf132, IDI1, FAM220A, DHRS12, ZFYVE9, DNHD1, VPS26B, SIRPD, GNG11, TCF20, KCNAB3, ZBP1, MRPS31, RICTOR, PAM, GYPC, MCHR1, ARMC6, COPG2, PPP4C, LRRC8B, GAPVD1, RBMS1, NECTIN2, RAB12, USP3, CPTP, RANBP17, ASL, RANBP6, KLC1, GALT, PI4K2B, ADGRE1, IMPA2, FAM120A, THYN1, CCNJL, CREB3L3, SLC2A9, SPATA2L, LAPTM4A, H4C8, CCDC78, ZNF763, SPAG17, SAMSN1, SMARCE1, KATNAL2, PLPBP, DCAF8, MIDN, LRRC34, SFR1, SRD5A3, ZNF532, ELMO1, RRM1, C10orf105, ADCY3, GLB1L3, SLC8A3, PEAR1, CHMP3, GSDMA, SLC45A1, CDCA7L, NADK, CIMAP1A, XPNPEP3, GPR132, ATP8B1, RGS6, CENPM, ULK3, SLC17A3, SLC25A15, RAD17, GIPC3, TRMT11, WDR45B, UNC13B, POLR2M, HDHD2, SPIRE2, ABCD2, CBR3, HPS1, CTNNA1, ERICH1, PDIA4, ICA1L, TYK2, CDK11B, SLC36A1, IL11RA, DENND5A, DNAI2, WDR35, HSD17B13, NUDT19, FIS1, CDK17, HTRA3, INHBB, CLDN15, DDX50, PLCL2, CACNA1A, TTK, MSR1, RNASEH2A, NBR1, APOBEC3C, MDM4, GOLGA7B, POLR3K, LAPTM4B, ZNF799, GRIN3A, USP43, RALGAPA2, CNTROB, ZNF598, PSMB1, C19orf84, ZDHHC6, NEFM, ASXL1, BAG4, ERP44, CCN2, FAM219B, STAT5A, TSPOAP1, ELOVL4, ASPH, YEATS4, WDR27, ATXN1, PPP1R14C, SLC30A1, MSTO1, SPRTN, EFL1, CCDC200, CYP2S1, BCR, RAN, BZW2, BRCA1, BCL3, RTCA, TBC1D12, RAB33B, TBC1D2, CASP5, PERM1, FSCN1, RERE, HNRNPUL1, ZFP28, LRFN3, ELMOD3, RBP5, UBE2Z, WWOX, ATP10D, INVS, COXFA4, PLD2, DDX59, IGSF9, SLC2A4RG, STAU2, ZNF496, SLC25A17, PIAS4, KCTD7, GALNT11, TEX10, CCDC25, JAM3, TARS3, TAS1R3, ZNF680, WASHC1, SNX8, THRAP3, VDR, CHSY1, MAPK7, PSMA6, NDUFB6, TPM2, GTF2IRD2B, SSB, AARSD1, ERO1B, RAB27B, AGO2

Column: 12885_2025_14749_MOESM2_ESM.xlsx-SMR_Result-Unnamed_2
Genes (506): CASTOR1, SMARCE1, NOS3, SERF1B, INVS, C1orf56, SYN3, APBB3, TYK2, APOBEC3C, PLK3, TTK, EMP1, TBXAS1, TUSC1, LRRC34, ZFP28, ZNF700, SPRTN, SPAG17, THOC6, PPP2R3A, PLCL2, TTYH2, SIRPD, MRPS31, GPR132, CDK11B, BCR, ZNF496, PRDX2, CACNA1A, THOC5, CARD19, AGBL2, ZNF470, PTK7, SLC35F6, ZNF44, ZNF827, RNASEH2A, DDX50, ATXN1, TWSG1, CNTROB, FAM220A, STEAP1B, GNG11, CD300LB, PREP, PEX16, WDR35, PPP4C, LYSMD4, POLR3K, SLC17A3, INAVA, PPP1R3G, WDR45B, NSA2, NARS1, MAPK7, THRAP3, MIDN, RNF150, RTCB, MSTO1, CCDC25, RGS6, PLEKHN1, SLC2A9, DDX59, CREBRF, PARP6, AARSD1, CCDC78, RERE, ZBTB47, ARMC6, MAN2B1, RGS7, CLEC16A, PPP1R14C, RBM20, SUGP1, SEC13, GIPC3, POLR2C, COPG2, PGLYRP2, L3MBTL2, WDR1, HTRA3, STON2, RNASEH2B, BRICD5, MRPL54, BRK1, JAM3, ZNF799, EFHD2, SNX8, GAREM2, GRIN3A, TYW1, COQ7, SLC30A1, ZNF598, ZNF71, UBE2Z, CASP5, COQ8B, ADGRD1, KLC1, ZNF490, SFR1, VPS26B, TMEM154, FMNL3, ELMOD3, ADGRE1, RALB, BAG4, GPRIN1, HDHD2, ZNF292, TTC19, ZNF276, TARS3, RBMS1, PNRC2, ATP10D, TEX10, RALGAPA2, ZNF763, BLOC1S1, RPS9, RARS2, CCDC157, NHERF2, COL15A1, SLC45A1, ZNF829, RUNDC1, SLC25A15, PABPC4, EPSTI1, ZNF667, MAP3K6, MYO5C, CAPZA1, HSPA4, SSB, KATNAL2, EFNA5, CAPN15, CPTP, EGLN3, IMPA2, TSPOAP1, SRD5A3, RANBP17, ANKRD10, TBL3, CYB5R3, SCARF2, RPS12, DTL, ODAD3, RNF38, ARAP3, ZNF835, ADM, CCNJL, CD22, WASHC1, CLDN5, STX10, COX5A, C10orf105, ZNHIT1, CD46, CHSY1, CUL9, LRRC58, RTCA, YJEFN3, ERO1B, RASGRP3, SDC4, RAB12, TBC1D2, ASL, AKTIP, ELMO1, POLR1F, LCA5L, SCAF8, AKT1, DCAF16, INO80E, ECI1, TAS1R3, PAAF1, ZNF680, CXXC1, LYZ, GCLC, PJVK, HPS1, PDE5A, DNHD1, CPNE5, STAT1, HLA-DOA, THYN1, MCHR1, BRD10, CTNNA1, MAP1LC3B2, SNAPC3, USP7, IL11RA, MDM4, PRRG4, GUCY2D, SLC39A13, BFAR, PIH1D1, DAPK3, GALNT11, VKORC1L1, INHBB, SIRT5, GSDMA, HNRNPUL1, COXFA4, SPDYE5, LRRC37A2, SAMSN1, YEATS4, STAT5A, CASP1, PRMT6, ACBD4, ASPH, STOML2, TRAK1, H2BC11, TMEM106A, APOBEC3D, MRPL23, CYP2S1, RMI2, GTF2IRD2B, NADK, AQP11, SSBP4, SMC2, NEFM, CLDN15, TRPV6, POMT2, TYW3, TPST1, CREB3L3, TMEM200A, RICTOR, MLST8, ZNF7, UEVLD, DNAI2, RBP5, TRAM2, RPAP1, KARS1, SNX2, SLC16A5, BZW2, PRIM1, IL18RAP, ZFP91, MGLL, ECM1, TNFAIP1, TRIM73, WSB2, NFKBIA, ULK3, EXOC8, TRARG1, ABCD2, STING1, TSSK6, SHD, EVA1C, ERP44, RANBP6, MGP, DCUN1D3, CRYZ, JUNB, SAMD4A, TRMT11, CDKN1A, SLC35E2B, FSCN1, SNX6, POLR2M, PLXNA2, CCDC200, FAM120AOS, GPR146, DNAJC18, ZDHHC6, GOLGA7B, NIT2, VAT1, PALD1, RAB33B, PI4K2B, TCF20, ARL8A, ZFYVE9, PSMA6, C1QTNF6, DENND5A, KBTBD3, FAM219B, UBE2D1, UNC13B, HIKESHI, TNFAIP2, LAPTM4B, SLC25A28, GALT, DRC4, ERICH1, B3GALNT2, LRRC8B, LRFN3, FAM120A, PTGER2, PPP1R3B, ISM1, CBR3, KCTD7, NUP160, NBR1, PKD1, MAP3K7CL, H4C8, ELOVL4, ZNF138, CENPM, GPR25, PTPRJ, SOCS1, CLEC1B, SLC8A3, HSD17B3, CHMP3, ERV3-1, PIAS4, CATSPERB, XPNPEP3, FNBP1L, ITGA7, HSD17B13, METTL15, CASP8AP2, C2CD3, RAN, TCL1A, TPM2, TRAPPC1, F2RL1, CYP2D6, MUC4, IGSF9, TBC1D12, ASXL1, B4GALT4, GAPVD1, VDR, RAB27B, WWOX, DCAF8, AGO2, DDX47, IDI1, USP3, STAU2, PIGM, ERP27, ST13, ASF1B, C19orf84, DYNC1I1, GLB1L3, TYROBP, C15orf62, ATP8B1, AFMID, RPP14, STX17, LAPTM4A, ADCY3, GYPC, SLC25A17, STOX1, PSMB1, NUDT19, DNAJC16, PAPSS1, BAG5, CCN2, PAM, CDK17, PERM1, DCP1B, TMEM63B, SIL1, TRIM74, ESYT2, VPS41, GET1, ICA1L, CHRNB2, ST8SIA6, DHRS12, EFL1, MLLT3, FLYWCH2, EREG, PSTPIP2, SPIRE2, LSP1, PLAC9, COPA, GIN1, EXOC1, BCL3, SERF1A, CIMAP1A, PTP4A1, YPEL3, CDCA7L, PLEKHH3, PDIA4, HACD2, SMYD5, FOXO1, CRYGS, RNF43, SPATA2L, RNF112, RABEPK, ZNF532, NDUFA13, WDR27, NCBP3, CCDC134, RRM1, RBL2, BANK1, MSR1, CCNE1, TRIM52, KCNAB3, AP3D1, THAP2, C14orf132, POLR3H, ZBP1, SDK1, RAD17, SLC2A4RG, BTLA, TFAM, USP43, SUSD2, GNG7, GNG5, PPFIBP2, OTUB1, NECTIN2, ZNF574, MT1E, TNFRSF11A, FCAR, MTX3, HSD17B12, TMEM98, BRCA1, PLD2, FANCD2, FIS1, ZNF133, SLC36A1, H2BC12, NDUFB6, PLPBP, PSMG1, PEAR1, SPAST
